Gene lists read by software from the paper's tables and supplementary files (Rummagene). Names were converted to human gene symbols, whatever the organism studied; row order is not kept.

Genes (13): GATA3, GATA4, KLF17, KLF4, LEF1, NANOG, PDGFRA, POU5F1, SOX17, TCF7, TCF7L1, TCF7L2, TFCP2L1
Column: joces-138-264257-s1.pdf-5-Target

Genes (32): ACTB, APLNR, APOA1, AXIN2, CER1, CXCR4, DPPA3, EOMES, FGF17, GAPDH, GATA2, GATA3, GATA4, GATA6, IGFBP5, KLF17, KLF4, LEF1, MIXL1, NANOG, PDGFRA, POU5F1, SOX17, TBXT, TCF7, TCF7L1, TCF7L2, TFAP2A, TFCP2L1, UBC, VGLL1, VTCN1
Column: joces-138-264257-s1.pdf-6-Gene

Paper: PMC12516193
